Paper: PMC6679920
Source: Rummagene, which extracts columns of genes from supplementary tables. Genes are given as human symbols even where the study used another organism, and not in the table's order.

Column: v1.xml-TABLE_I-Gene_symbol
Genes (427): FNBP1L, HOMER2, GRIN2D, IL1RN, SLC1A2, GPR85, CPLX2, CDK6, IL12B, SMARCA2, BRD1, ITIH3, DTNBP1, GRIN3B, GRIA1, EGR3, NQO1, MCHR1, CHGA, BARD1, TF, NTRK2, MRTFA, RNF5, AXIN1, DLG1, MAGI1, REST, CMYA5, PLA2G4C, HTR4, TNR, AS3MT, SLC17A6, ARVCF, SLC17A1, PRKAB2, SBK1, CHRNA5, NEUROD2, HSPA6, PLA2G1B, GLUL, APOL1, APOL4, GABRG3, DICER1, COMT, SLC6A9, ICAM1, ZBTB42, GABRB2, ST6GAL2, PCNT, ADCY9, GSTP1, CHAT, GPR50, GRIA3, DRD5, DBNDD2, FZD3, IPO5, MAPT, CHI3L1, PRODH2, SIGMAR1, TIMELESS, ATXN1, VAMP4, PLA2G4A, PLAA, GCLC, PNOC, CD28, CYP2C19, HTR3E, FGR, FTCDNL1, GRIA2, HLA-B, TAP2, DPYD, SLC1A3, FGF1, GABRP, GABRG2, CYBB, NOS1, SLC17A7, VKORC1, POM121L2, DBP, TSNARE1, GRIK3, CYP3A4, PTPN21, TXNDC5, DRP2, STT3A, SNORC, NDE1, OXT, SLC5A7, ADCY1, TRIM26, HLA-DRB3, CLINT1, CHRNA4, STX1B, PDYN, SLCO6A1, EGF, VIPR2, YWHAH, TMEM245, CHRM2, H2BC9, DAOA, ACSL6, GLS, CCKAR, HTR3B, CARTPT, MAPK14, GRIA4, HNMT, NOD2, GRAMD4, CHRM1, IL6, B3GNT2, SP4, MGRN1, SNAP29, MOXD1, CAMK2B, SHISAL1, TNFRSF1B, BCL2L13, S100A10, NOTCH2, TACR1, ZNF385D, EML5, QKI, ADRA2A, CSF2RA, DIPK1A, PIK3C3, HTR1A, HTR1D, TPH1, NRG3, FAAH, CACNG2, MED1, LPL, IFITM3, HSPA1B, GSTT2, INSIG2, GSTT1, GAD2, TSNAX, BCL9, IL1B, PLP1, GABRR2, HRH2, TMED5, HSPA1L, PLA2G4D, PRSS16, PHF3, JAG2, GABRR1, BTN3A1, SLC18A1, DR1, FEZ1, ACE, MED15, UHMK1, M1AP, ZSWIM6, KCNH2, FXYD6, GRM3, MEGF10, PDLIM5, ASCL1, WWC1, GSK3A, H2AC11, CERK, IL1A, UFD1, RANBP2, ADRB3, S100B, CHL1, CNTF, GRIK4, BTN2A2, ZDHHC8, DLG2, CSF2RB, QPCT, SOD2, GRIK5, CYP2D6, SLC24A5, CHRNA3, FMNL2, ACHE, PI4KA, GDNF, CCL2, FXYD2, NETO1, ABCA13, NOS3, XKR4, CCDC68, PTPRZ1, APOD, AHCYL2, HRH3, SEMA3D, SYNGR1, ELK1, ARHGAP44, HLA-DQB1, HTR5A, ABCB1, DKK2, CYP3A5, DRD4, XBP1, MAGI2, PLA2G7, MTRFR, GCLM, ACSM1, TAAR6, NLRP1, GNB3, MAU2, GLIS2, NR4A2, ALDH3B1, ERBB3, GRIN3A, ADGRB3, PRKCD, CHRNB2, GABRA2, H2BC12, PAWR, GRK3, NCAM1, ADIPOQ, ST3GAL1, RGS9, SRC, SLC17A3, MDGA1, KCNN3, IL4, BTN3A2, PRKCA, CTLA4, SNAP25, PPARG, SREBF1, LRATD1, PPP3CC, PGBD1, PTBP3, ARRB2, IL10, VDR, GABRA6, SLC39A8, SLC6A2, HSPA1A, CDC42, GFRA2, ZNF184, MYH9, RSRC1, HTR6, NEUROG1, ADCYAP1, MGST1, IL3, PRNP, GLUD1, STAC2, KCNH7, NRG2, DGCR8, KIAA0513, PGP, ACADVL, BIK, COMTD1, SLC18A2, NPPC, SOX10, MMP16, APOL2, TSPAN33, SLC1A6, PHOX2B, DPYSL2, RXRB, NHERF2, SELENBP1, IMPA2, ADSS2, PLXNA2, RTN4R, MAD1L1, BCL2L2, RNF144A, MICB, SHMT1, SULT4A1, GBP2, ADRA2C, RGS2, SDCCAG8, DBH, NUMBL, DOC2A, NDEL1, CLOCK, SLX4, ATF4, CLDN5, HTR3D, PCM1, DGCR2, NT5C2, LSM1, RGS4, CYP1A2, RTN4, NSF, SGK1, NTF3, GRM2, CRKL, SYT11, DCDC2, ATF5, ADRA1A, CHGB, GABBR1, FYN, SHOX, PER3, MAGI3, GRM7, NALCN, H2BC11, PICK1, NPAS3, TNF, PIP4K2A, SRR, TP53, IL3RA, SLC1A4, MAG, PRRT4, LEPR, GRIN2C, NSD3, CEACAM21, PLA2G6, ATP5F1A, SP8, PEMT, HP, AKT3, CDC42SE2, LTA, H2BC5, CNP, CHRM5, DAO, NOTCH4, MPO, MLC1, HRH1, HINT1, GBP4, NRGN, ATF2, MMP9, VRK2, UGT1A4, ANKK1, CYP17A1, CNNM2, APOE, HCRTR1, DNMT1, NPY, GABRG1, SREBF2, HLA-DQA1, BMAL1, LAMA5, TAF15, ARHGAP18, SRD5A1, OLIG2, ZEB2, RAPGEF6, MAP2K4, HTR2C, PPP2R2B, CCK
